Paper: PMC12094957 (part 2 of 3)
Source: Rummagene, which extracts columns of genes from supplementary tables. Genes are given as human symbols even where the study used another organism, and not in the table's order.

Column: Table1.xlsx-PCD_genes-Unnamed_215
Genes (9): LAMTOR4, P2RX6, RAD9A, CCNA2, SIRT1, CCND1, SCOC, MAGT1, TANK

Column: Table1.xlsx-PCD_genes-Unnamed_216
Genes (9): LYST, MCM2, EIF2AK4, SIRT7, CASP8AP2, ST3GAL2, CKS2, PLA2G4B, CARM1

Column: Table1.xlsx-PCD_genes-Unnamed_217
Genes (9): MILR1, TBC1D25, CDK6, TRAM1, SLC25A20, CDC5L, DLGAP5, CSNK1A1, SPHK2

Column: Table1.xlsx-PCD_genes-Unnamed_218
Genes (10): ALOX5AP, FADS1, LRIG1, PIK3R2, PAFAH1B2, SLC33A1, IKBKG, DGKZ, TONSL, MRGPRX2

Column: Table1.xlsx-PCD_genes-Unnamed_219
Genes (10): MTCH1, ACVR1C, IL10, MCM7, RPS27A, TFAP2C, EIF1, HNRNPA2B1, TRADD, SLC38A7

Column: Table1.xlsx-PCD_genes-Unnamed_220
Genes (10): TRIAP1, MEF2C, IL10RB, TGFA, AIFM1, PIP4K2B, SLC3A2, NAT8, RBM25, PDCD5

Column: Table1.xlsx-PCD_genes-Unnamed_221
Genes (10): CDK11A, IL15, RAB20, SLC39A4, AURKA, PHLDA1, BMP6, SLC6A8, PCDHGA3, CRY1

Column: Table1.xlsx-PCD_genes-Unnamed_222
Genes (10): GAS2, DDX39B, SMOX, DFFA, PSAPL1, SOX7, IL17A, CDC5L, BIRC5, RUVBL1

Column: Table1.xlsx-PCD_genes-Unnamed_223
Genes (10): HCRT, DEPDC1B, IL18, RBSN, DDX39B, IL3, SNX6, MAPK11, RACGAP1, SNRPE

Column: Table1.xlsx-PCD_genes-Unnamed_224
Genes (10): SOCS1, UBB, SMPD2, EGR2, DNASE1L1, IL18R1, WDFY3, RILP, KDM4D, NFATC2

Column: Table1.xlsx-PCD_genes-Unnamed_225
Genes (10): SOX4, PSME2, SCGB1D1, ATG3, MYO5B, SOD1, EFNA5, MAP3K6, IL2, NEK6

Column: Table1.xlsx-PCD_genes-Unnamed_226
Genes (10): SOCS4, SNX16, B4GALNT2, ATP6V1E1, NSMCE1, POLE, BMP5, SOD2, IL2RA, ENDOD1

Column: Table1.xlsx-PCD_genes-Unnamed_227
Genes (10): SOS1, IL31RA, SPTBN5, E2F4, FBXL4, SMAD2, RNASEH2B, MAPKAPK3, TRAF6, DRAM2

Column: Table1.xlsx-PCD_genes-Unnamed_228
Genes (10): ALG2, XRCC2, PIK3C3, CD80, IL3RA, STX8, ICA1, PIDD1, SOX9, SERPINA2

Column: Table1.xlsx-PCD_genes-Unnamed_229
Genes (10): LPIN2, SPAG9, SPRED1, TRIM22, NFATC3, BFAR, TMEM175, HRAS, IL12RB1, IL4

Column: Table1.xlsx-PCD_genes-Unnamed_230
Genes (10): PLCG1, MID1, NFKBIE, U2AF2, IL5, VIPAS39, SPRED2, SRF, PPP2R1A, IL27

Column: Table1.xlsx-PCD_genes-Unnamed_231
Genes (10): ST3GAL4, VPS16, THOC1, NFKBIL1, IL5RA, RBL1, BARD1, ATG14, MYO9B, IL4R

Column: Table1.xlsx-PCD_genes-Unnamed_232
Genes (8): SLK, NCOR1, TOPORS, INHBA, IL6, SYK, PRKCZ, EPM2A

Column: Table1.xlsx-PCD_genes-Unnamed_233
Genes (10): TANC2, IMPA1, NR2C1, P2RY13, ZFYVE16, ACTR3, PPP2R5C, HSPA8, CD7, SMAD6

Column: Table1.xlsx-PCD_genes-Unnamed_234
Genes (10): CDC14B, ADAMTS1, PPP3CA, IP6K2, TBCA, CDKN1B, SNX32, ADGRE2, PRG2, DEDD2

Column: Table1.xlsx-PCD_genes-Unnamed_235
Genes (10): ARL8B, RHOU, ADH6, TFDP2, IRF7, PXDN, EXOC7, PIAS4, MAP4K2, CASP2

Column: Table1.xlsx-PCD_genes-Unnamed_236
Genes (10): ISG20, AKAP12, RNF168, TFPI, MTM1, RNF40, SMAD3, ATP10B, MAPK8IP3, CRADD

Column: Table1.xlsx-PCD_genes-Unnamed_237
Genes (10): ARNT2, ATP13A2, SAP30L, RPL28, THBD, XRCC3, BATF, ITGA2B, ACVR2B, NSMAF

Column: Table1.xlsx-PCD_genes-Unnamed_238
Genes (10): BUB1B, TJP1, PRKCG, EXOC1, CNOT3, VGF, MAPK12, ATF7, BLK, ITGA5

Column: Table1.xlsx-PCD_genes-Unnamed_239
Genes (10): ITGAL, BAG6, BLOC1S2, ZNF32, PRKX, TLE1, ARPP19, C1QTNF6, RAPGEF2, CDC20

Column: Table1.xlsx-PCD_genes-Unnamed_240
Genes (10): EEF1E1, ITK, PSMB6, RFFL, BORCS5, TLE4, ARHGEF10, CHEK1, FRMD5, CAB39

Column: Table1.xlsx-PCD_genes-Unnamed_241
Genes (10): NRBP2, CD36, PAFAH1B2, FOXM1, MLKL, SMAD5, JAG1, RPS3, BORCS6, TLR2

Column: Table1.xlsx-PCD_genes-Unnamed_242
Genes (9): PSMA5, COPB2, TLR4, GBA1, BICC1, MAD2L1, BTK, JAK2, RIPK3

Column: Table1.xlsx-PCD_genes-Unnamed_243
Genes (10): JUN, TNF, CHMP4B, TLR3, MCM10, FERRY3, BPHL, MRPS28, COPS7A, BMPR1B

Column: Table1.xlsx-PCD_genes-Unnamed_244
Genes (10): GLUD1, LMNB1, CBL, DSC2, TNFRSF1A, FEM1B, PSRC1, DPY30, KCNA3, PLK1

Column: Table1.xlsx-PCD_genes-Unnamed_245
Genes (10): CD300A, TP53, SLC7A8, CCNE1, KCNE1, DRAM1, PNKP, EFNB1, GLUD2, GHRL

Column: Table1.xlsx-PCD_genes-Unnamed_246
Genes (10): CREBBP, NOG, CD84, KCNJ2, USP34, TRIB3, EIF4A1, ENTREP3, ALOX15, CNOT4

Column: Table1.xlsx-PCD_genes-Unnamed_247
Genes (10): EIF4E, CLNK, TSPO, RAC3, KCNMA1, TAX1BP1, FTH1, IFNA5, FBLN1, MRPS11

Column: Table1.xlsx-PCD_genes-Unnamed_248
Genes (9): SGSM2, KDM1A, FBLN2, SIGMAR1, LRSAM1, CLU, HDAC1, TXNRD1, PRPF19

Column: Table1.xlsx-PCD_genes-Unnamed_249
Genes (10): HSPA2, RNF5, DEF8, KIT, CAPN1, TAF9, CFL2, GALNT2, UGCG, TADA3

Column: Table1.xlsx-PCD_genes-Unnamed_250
Genes (9): SOAT2, TSLIG3A, ADAM22, CASP1, NCOA3, KLKB1, CNOT1, ENDOD1, UNG

Column: Table1.xlsx-PCD_genes-Unnamed_251
Genes (9): FGF6, SKP2, IFNGR1, USP13, ANK1, PAXIP1, MTCL2, FER, KLRC2

Column: Table1.xlsx-PCD_genes-Unnamed_252
Genes (10): USP18, THOC5, AZI2, STAG2, ZKSCAN4, FES, GDF7, IL17D, PPIA, KRAS

Column: Table1.xlsx-PCD_genes-Unnamed_253
Genes (10): UTP25, CAPN2, IRAK4, KRT12, TGFB2, IL33R, FGR, BRSK1, DHX29, ATP6V1C1

Column: Table1.xlsx-PCD_genes-Unnamed_254
Genes (10): SETMAR, VCAM1, KRT20, IRF2, FLCN, NT5C3A, BECN2, EEF1E1, HSP90AA1, BAX

Column: Table1.xlsx-PCD_genes-Unnamed_255
Genes (10): KAT6B, RPA2, EFNB3, SH3GL2, FOXF1, PLA2G10, PWWP3A, VEGFA, FASLG, KRT23

Column: Table1.xlsx-PCD_genes-Unnamed_256
Genes (10): VIM, FTH1, FAM13A, LAT, CDKN1A, PRKACA, RINT1, CTSA, KLHL6, FAS

Column: Table1.xlsx-PCD_genes-Unnamed_257
Genes (10): KLHL7, MTERF1, MAPK8, PRKAR2A, LCN2, FTL, HTR2B, ABRAXAS1, CHEK2, WNT5A

Column: Table1.xlsx-PCD_genes-Unnamed_258
Genes (10): PCBP4, PRKAR2B, PLK5, ZC3HAV1, PPIP5K1, ATP6V0D2, LDLR, LEF1, GAB2, JAK2

Column: Table1.xlsx-PCD_genes-Unnamed_259
Genes (10): MITF, SIVA1, SPRY2, LGALS3, CAMK2B, HMOX1, ARHGEF7, PSMB1, DNAJA1, ATP6V0A1

Column: Table1.xlsx-PCD_genes-Unnamed_260
Genes (10): CNRIP1, IL1B, WAC, LIX1, BRINP1, HPS6, MYC, NUDT2, PSMC6, MYDGF

Column: Table1.xlsx-PCD_genes-Unnamed_261
Genes (10): IFNG, NDUFB6, CDKN1C, LRP1, DIS3, IL13, RPS27L, PXDN, CCAR2, CALCOCO2

Column: Table1.xlsx-PCD_genes-Unnamed_262
Genes (10): CCN4, DAXX, IL13RA2, SMAD9, WAC, NET1, IL27RA, STAT3, DNPEP, LRP2

Column: Table1.xlsx-PCD_genes-Unnamed_263
Genes (10): USP25, IL4, NEK11, SUN1, PAWR, IFT20, IRF9, CD24, LXN, INSR

Column: Table1.xlsx-PCD_genes-Unnamed_264
Genes (10): RMND1, SPIDR, RNF152, CKS1B, AIFM1, MAP3K14, LYVE1, FGFR4, IL4R, PBX1

Column: Table1.xlsx-PCD_genes-Unnamed_265
Genes (10): TRPM7, PRKACG, FEM1B, HSF1, CUL1, PDCD2, VPS35, MAG, KIF1B, TAOK1

Column: Table1.xlsx-PCD_genes-Unnamed_266
Genes (10): PSMD11, DEPDC1, CEP63, MALT1, PDHA1, MRPL3, IFNAR1, FMO5, PAX8, KXD1

Column: Table1.xlsx-PCD_genes-Unnamed_267
Genes (10): MAOA, NFAT5, PGAP3, RFC5, TSC1, IFNAR2, RAB33A, LGALS9, ASF1A, DUSP1

Column: Table1.xlsx-PCD_genes-Unnamed_268
Genes (10): IFNGR1, FOXA1, CEBPG, AMHR2, MAP1A, LRRK2, CYFIP2, VPS13C, CCND1, PITPNC1

Column: Table1.xlsx-PCD_genes-Unnamed_269
Genes (10): MAP1LC3A, IFNGR2, LMNB2, APBB1, MCM2, PON2, GEM, GABARAP, DRC8, MAP2K7

Column: Table1.xlsx-PCD_genes-Unnamed_270
Genes (9): MAPK1, INHBC, MT3, RASSF1, FBH1, ATP6V0A2, EIF3M, KAT2A, PPME1

Column: Table1.xlsx-PCD_genes-Unnamed_271
Genes (8): MAPK14, NFATC4, MYH9, MCM7, PPP2CA, KAT2B, IRAK2, ATG4C

Column: Table1.xlsx-PCD_genes-Unnamed_272
Genes (10): NANOS3, MAPK3, LMLN, IFNB1, RNH1, PRSS23, NCOA4, RPL28, UBE2V2, NRBF2

Column: Table1.xlsx-PCD_genes-Unnamed_273
Genes (10): NDEL1, PRDX2, CNOT12, PTGER4, LMNA, MARK3, TICAM1, TADA2A, PIP4K2A, RHOV

Column: Table1.xlsx-PCD_genes-Unnamed_274
Genes (9): ZNF91, PSMC5, PDPK1, MASP2, VDAC1, FOXL2, PTPN14, PIP4K2C, REXO2

Column: Table1.xlsx-PCD_genes-Unnamed_275
Genes (9): AHDC1, PIK3C3, MBL2, LRIF1, NAA80, PTPRCAP, MSH2, NCOA1, MOCS2

Column: Table1.xlsx-PCD_genes-Unnamed_276
Genes (9): LTBP1, MC4R, PIP4K2A, PPID, PGAP2, RBBP6, AURKA, DNAJC19, ITPKC

Column: Table1.xlsx-PCD_genes-Unnamed_277
Genes (10): PIP4K2B, TRAF5, TANK, KRABD3, RHOB, BIRC5, TMEM109, LONP2, NUMA1, MCF2L

Column: Table1.xlsx-PCD_genes-Unnamed_278
Genes (10): TENT4A, PDGFRB, CNOT10, MRPL20, ATP2B4, TLR4, RUFY1, PIP4P1, MCL1, HRAS

Column: Table1.xlsx-PCD_genes-Unnamed_279
Genes (10): ATP6V0E2, MED1, RUFY3, PLA2G3, HMGA1, PLEKHM1, RBCK1, PINX1, PGLS, CNOT11

Column: Table1.xlsx-PCD_genes-Unnamed_280
Genes (10): HMGB1, SEM1, CYTH2, ATP6V1B2, CNOT6L, PRMT5, BARD1, PLEKHM2, MFGE8, PPP2R1B

Column: Table1.xlsx-PCD_genes-Unnamed_281
Genes (10): INHBA, HPX, RING1, SP100, SEMA3B, PTGDR, JAK1, MGP, MID2, PSMB10

Column: Table1.xlsx-PCD_genes-Unnamed_282
Genes (10): MIA, MDH2, PSMB4, ZNF385A, RNF2, RRAGA, GGA3, JAK3, SEMA4D, PTGDS

Column: Table1.xlsx-PCD_genes-Unnamed_283
Genes (10): TYK2, COL8A2, SERPINE2, RRAGC, CDC20, MIB1, STMN1, RAB3A, AEN, TRADD

Column: Table1.xlsx-PCD_genes-Unnamed_284
Genes (10): MMP19, CHEK1, SGCB, EIF5B, CDIP1, RRAGD, TOMM34, STAT2, RAC2, CD244

Column: Table1.xlsx-PCD_genes-Unnamed_285
Genes (10): GAS2, SLCO2A1, CIDEB, RUBCNL, MCM10, FKBP11, MMP3, SVIP, STAT4, SMARCA4

Column: Table1.xlsx-PCD_genes-Unnamed_286
Genes (10): SNX4, PSMB9, GIMAP5, SOCS6, TBC1D5, MNAT1, ELL3, STAT5A, PLK1, IRAK3

Column: Table1.xlsx-PCD_genes-Unnamed_287
Genes (9): INTS3, ATP6V0B, PCNA, MAPK11, STAT5B, STAT6, MOK, SPAG9, CCNE1

Column: Table1.xlsx-PCD_genes-Unnamed_288
Genes (10): INSL6, MXRA8, TCF4, PLCG2, ATP6V1H, TSC22D1, STAT6, SPHK2, CREBBP, MPV17

Column: Table1.xlsx-PCD_genes-Unnamed_289
Genes (9): SQSTM1, G0S2, PSG9, MRAP, CYP1B1, MRPS26, TCF7L2, PSMA6, ABTB2

Column: Table1.xlsx-PCD_genes-Unnamed_290
Genes (10): ATP13A2, MRPS35, DAPK1, RNF31, TGFB3, PTCH1, MSX2, RPS3A, PSMB2, STXBP1

Column: Table1.xlsx-PCD_genes-Unnamed_291
Genes (10): SUMO3, ARID3B, MRPS9, EIF4E, TIA1, STXBP2, CDK2, ATP6V0E1, MTOR, CHMP2A

Column: Table1.xlsx-PCD_genes-Unnamed_292
Genes (10): NACC2, ATP6V1B1, EIF5A2, TOX, SYK, PLK2, TOR1AIP1, CHMP2B, ATP2B2, MUC16

Column: Table1.xlsx-PCD_genes-Unnamed_293
Genes (9): UBR2, ATP6V1C2, ADGRE5, TREX1, PRKACB, MVP, SYTL4, NSMCE4A, FGFR1

Column: Table1.xlsx-PCD_genes-Unnamed_294
Genes (10): TFEB, CHMP4A, NUDT16, MYD88, TRIM52, INHBB, GABPA, CCNH, ATP6V1D, VASP

Column: Table1.xlsx-PCD_genes-Unnamed_295
Genes (10): NAAA, EIF3L, CHMP4B, ATP8B1, POLR1A, UNC13D, ATP6V1E2, HDAC1, CYLD, CHP2

Column: Table1.xlsx-PCD_genes-Unnamed_296
Genes (10): VPS4A, DIAPH2, HDAC5, POLR1B, NBN, ATP6V1G1, CDC25A, LEFTY2, CHMP6, EMD

Column: Table1.xlsx-PCD_genes-Unnamed_297
Genes (9): ID4, ATP6V1G2, PRKCG, HSPA2, CYP39A1, HTR4, VPS4A, NDP, MAPKAPK3

Column: Table1.xlsx-PCD_genes-Unnamed_298
Genes (8): PDGFA, CHMP1A, PIK3R5, NDUFAF3, RPL18, SHISA5, LPP, IMP3

Column: Table1.xlsx-PCD_genes-Unnamed_299
Genes (9): SLF1, CDAN1, KDM6A, CHMP5, PSMA4, ZNF177, NECTIN1, ST8SIA4, PSMA2

Column: Table1.xlsx-PCD_genes-Unnamed_300
Genes (9): PSME1, CHMP4A, NELFE, SLF2, PSMA8, NCOA3, MAST2, AOC1, PYCARD

Column: Table1.xlsx-PCD_genes-Unnamed_301
Genes (9): NLRP3, TAF9B, JAK3, PSMC2, NOTCH1, NFKB1, RAN, CPZ, TAC3

Column: Table1.xlsx-PCD_genes-Unnamed_302
Genes (8): RHOA, NFKB2, PURA, PPL, ZBP1, TMEM161A, PSMA3, CCL19

Column: Table1.xlsx-PCD_genes-Unnamed_303
Genes (8): CSDE1, RSF1, IL33, UBE2I, DAPL1, GSTM4, SHC2, NFKBIA

Column: Table1.xlsx-PCD_genes-Unnamed_304
Genes (9): SKP2, NGF, FTL, PAFAH1B3, PSMC1, EXOC8, NDE1, YWHAZ, AIFM1

Column: Table1.xlsx-PCD_genes-Unnamed_305
Genes (9): FEZ2, ANTXR1, NOCT, GNA11, STAG2, VDAC2, PER1, CSF2RB, HSPA1A

Column: Table1.xlsx-PCD_genes-Unnamed_306
Genes (8): VDAC3, TGFB2, FGF13, WDR45, AP1G1, NPC1, PPP2CB, FUCA2

Column: Table1.xlsx-PCD_genes-Unnamed_307
Genes (9): ZNF492, CWC27, CRABP2, GABARAPL2, NPM1, ADPRS, CHMP7, BAX, C6

Column: Table1.xlsx-PCD_genes-Unnamed_308
Genes (9): CDKN1A, PPP3CC, NR1I2, KRT13, PGAM5, NME3, RNF146, GAL3ST3, CTC1

Column: Table1.xlsx-PCD_genes-Unnamed_309
Genes (9): ADPRS, GLTP, PRDX4, ITGB1, HERC1, EIF2AK2, ANXA10, NR2E3, POMP

Column: Table1.xlsx-PCD_genes-Unnamed_310
Genes (9): OGG1, LYRM2, NR3C1, IFNA10, PSMD3, PTPRK, TIMP2, PLA2G4A, ARHGEF7

Column: Table1.xlsx-PCD_genes-Unnamed_311
Genes (8): NR4A1, IFNA14, MRE11, DNM1L, STAMBP, PIGN, PPP3R1, ATP7A

Column: Table1.xlsx-PCD_genes-Unnamed_312
Genes (8): POLR2F, NFATC4, CDC42EP3, OCA2, IFNA16, COL17A1, ATF7IP, SPATA2

Column: Table1.xlsx-PCD_genes-Unnamed_313
Genes (8): SHARPIN, RPAP1, CHRD, CEBPD, DMRT1, IFNA21, IRF4, P2RY12

Column: Table1.xlsx-PCD_genes-Unnamed_314
Genes (8): CLCN7, IFNA4, P4HB, RPL27A, INPP5A, ERCC4, CYBB, DDR2

Column: Table1.xlsx-PCD_genes-Unnamed_315
Genes (8): SCYL3, IFNA6, DUSP1, EXOG, PAGR1, PRPF38B, PSMD12, USP21

Column: Table1.xlsx-PCD_genes-Unnamed_316
Genes (8): IFNA7, ELK1, RTEL1, FLRT1, CHMP4C, SLC6A5, PAK1, TRAF3IP3

Column: Table1.xlsx-PCD_genes-Unnamed_317
Genes (7): GEM, TAL1, EML4, PAOX, KERA, GDF6, TRIOBP

Column: Table1.xlsx-PCD_genes-Unnamed_318
Genes (7): GLRX2, TWF1, GPX2, PCSK1N, CDH13, ZNF232, KIF25

Column: Table1.xlsx-PCD_genes-Unnamed_319
Genes (7): KLHL11, AKIRIN2, ZNF43, PCTP, GSTP1, INHBE, CHL1

Column: Table1.xlsx-PCD_genes-Unnamed_320
Genes (7): CHRNA7, KLRF1, KCNMB1, PDCD1, HSPA1B, ZBTB7A, ZHX3

Column: Table1.xlsx-PCD_genes-Unnamed_321
Genes (7): PRRC2C, LST1, DSC3, MYL11, PDF, ANP32E, IGFBP5

Column: Table1.xlsx-PCD_genes-Unnamed_322
Genes (7): MLH1, PDXK, ATAD2, MTCH1, LCK, DTX4, OAZ3

Column: Table1.xlsx-PCD_genes-Unnamed_323
Genes (6): MTCL1, CCNB1, MXI1, MRPL23, PCF11, PECAM1

Column: Table1.xlsx-PCD_genes-Unnamed_324
Genes (7): MTMR8, CCNE2, MORF4L1, PFKFB3, NFATC1, SPATA7, PLA2G12A

Column: Table1.xlsx-PCD_genes-Unnamed_325
Genes (7): PLA2G12B, PSG2, MTMR9, PGF, ZNF318, MYH10, CDK1

Column: Table1.xlsx-PCD_genes-Unnamed_326
Genes (7): CENPA, CIRSR, VDAC3, PLA2G2C, RORA, PIAS2, NAT16

Column: Table1.xlsx-PCD_genes-Unnamed_327
Genes (7): CENPU, PLA2G2E, ZMAT3, RFC5, PARL, SYP, PIGF

Column: Table1.xlsx-PCD_genes-Unnamed_328
Genes (7): E2F1, TGFBI, PIK3CA, MS4A2, ADAM11, PLA2G2F, PDZD11

Column: Table1.xlsx-PCD_genes-Unnamed_329
Genes (7): CDK14, PLA2G4E, ERCC6L, PIK3CB, SECISBP2L, THBS1, PHF23

Column: Table1.xlsx-PCD_genes-Unnamed_330
Genes (7): PLEKHG2, PPP3CB, FANCI, DCTD, PIK3CD, TIMM8A, ZNF93

Column: Table1.xlsx-PCD_genes-Unnamed_331
Genes (7): ZNF614, FBXO5, PLXNA4, PPP3R2, DLG1, TMX1, PIK3CG

Column: Table1.xlsx-PCD_genes-Unnamed_332
Genes (7): TSC2, CEBPG, PIKFYVE, PRKAR1B, PM20D1, GMNN, DNAJB6

Column: Table1.xlsx-PCD_genes-Unnamed_333
Genes (7): ESD, POLR3A, BTD, PITX1, PRKCG, GTSE1, TUG1

Column: Table1.xlsx-PCD_genes-Unnamed_334
Genes (6): KIF11, UBQLN2, PXK, SLAMF1, PLA2G2D, PGM3

Column: Table1.xlsx-PCD_genes-Unnamed_335
Genes (7): PLA2G4A, SPTBN1, PYDC1, PSMB11, FUT4, KIF14, RAD1

Column: Table1.xlsx-PCD_genes-Unnamed_336
Genes (7): RASGRP2, KIF15, PSMB3, GLRX, PLAC8, RAB33B, ZHX2

Column: Table1.xlsx-PCD_genes-Unnamed_337
Genes (6): PLAT, SLC40A1, KIF4A, NMT1, RALB, GALNT14

Column: Table1.xlsx-PCD_genes-Unnamed_338
Genes (7): PSMC4, KIFC1, PLAUR, GALC, C10orf88, PPARD, RELL1

Column: Table1.xlsx-PCD_genes-Unnamed_339
Genes (7): PSMD13, CELSR2, PSMB9, MAPK13, ANKRD11, PLK3, RRAGB

Column: Table1.xlsx-PCD_genes-Unnamed_340
Genes (7): RTF2, PSMD6, MAP3K1, DBR1, DLX4, PLXNA2, MELK

Column: Table1.xlsx-PCD_genes-Unnamed_341
Genes (7): SCFD1, PSME4, IRS2, PMAIP1, ECPAS, NQO1, NCAPG

Column: Table1.xlsx-PCD_genes-Unnamed_342
Genes (7): EDAR, ACTB, SLC26A11, PNP, NEK2, LIMS1, PSMF1

Column: Table1.xlsx-PCD_genes-Unnamed_343
Genes (6): MT1X, BNIP3, PRKCB, PTTG1, MTCL3, GRK4

Column: Table1.xlsx-PCD_genes-Unnamed_344
Genes (7): SAP18, RAD51AP1, SLC24A3, SUPT5H, PRL, PDGFRL, CORO1A

Column: Table1.xlsx-PCD_genes-Unnamed_345
Genes (7): ZFYVE26, PUDP, EGR1, TBC1D12, PRSS1, TACC3, SH2D2A

Column: Table1.xlsx-PCD_genes-Unnamed_346
Genes (7): ZBTB14, TBC1D14, QPCT, POLR2D, PRTN3, FABP4, TOP2A

Column: Table1.xlsx-PCD_genes-Unnamed_347
Genes (7): RAB2A, PSEN1, ZNF142, ZFYVE16, TPX2, ID3, TMEM59

Column: Table1.xlsx-PCD_genes-Unnamed_348
Genes (7): ULK3, MX2, MAP1LC3B, TTK, PSMB7, RBL1, ANKRD13C

Column: Table1.xlsx-PCD_genes-Unnamed_349
Genes (7): PSMG1, SUPT7L, SEMA4A, USP36, BMF, BHLHE40, SPARC

Column: Table1.xlsx-PCD_genes-Unnamed_350
Genes (7): VPS26A, GPR12, PSPH, BRMS1, BRCC3, TGFBR2, TNFSF4

Column: Table1.xlsx-PCD_genes-Unnamed_351
Genes (7): CCDC28B, CAV1, BRIP1, MEMO1, VPS26B, TSC22D1, PTCRA

Column: Table1.xlsx-PCD_genes-Unnamed_352
Genes (7): AVPR1A, WDR6, PTEN, CLN5, CCND2, CEACAM5, NRAS

Column: Table1.xlsx-PCD_genes-Unnamed_353
Genes (7): BCL2L2, CCNG2, DCUN1D2, PTGS1, CEACAM6, UCP2, WDR75

Column: Table1.xlsx-PCD_genes-Unnamed_354
Genes (7): ZDHHC8, CDCA7, CACNA1A, CHEK2, CDK2, EML3, PTGS2

Column: Table1.xlsx-PCD_genes-Unnamed_355
Genes (7): GABBR1, PLK2, CRYBA1, ZNF416, EP300, PTN, FBXO9

Column: Table1.xlsx-PCD_genes-Unnamed_356
Genes (7): PPP3CA, FANCA, PTPMT1, LMBR1L, ATP7B, ZNF554, DAPK2

Column: Table1.xlsx-PCD_genes-Unnamed_357
Genes (7): GCLM, PTPN11, ZNF599, RIT2, E2F1, MED22, CASK

Column: Table1.xlsx-PCD_genes-Unnamed_358
Genes (7): ZNF831, DBI, GINS2, MID2, ITGA5, HPCA, PTPN6

Column: Table1.xlsx-PCD_genes-Unnamed_359
Genes (7): HES1, CNN1, NAGA, ITGB1, EFEMP1, PTPRC, ARL13B

Column: Table1.xlsx-PCD_genes-Unnamed_360
Genes (7): UGGT2, JAG2, QKI, SPINT2, MAP3K7, ATG10, MT1H

Column: Table1.xlsx-PCD_genes-Unnamed_361
Genes (7): MAGI1, ZC2HC1A, MCL1, IGFBP2, PIM1, ATG101, RAB18

Column: Table1.xlsx-PCD_genes-Unnamed_362
Genes (7): NR2C2, ZNF394, MTOR, ATG13, RAF1, PIMREG, ALDH9A1

Column: Table1.xlsx-PCD_genes-Unnamed_363
Genes (7): ANTXR1, PKD1, ZNF473, CCNC, RAG2, ATG16L1, MYBBP1A

Column: Table1.xlsx-PCD_genes-Unnamed_364
Genes (7): RARA, CHI3L2, NOTCH1, ATG9A, ATF3, KCNN1, RFC3

Column: Table1.xlsx-PCD_genes-Unnamed_365
Genes (7): ATG9B, CCN1, RIPOR2, COL1A2, RPA1, RBMS3, NTRK2

Column: Table1.xlsx-PCD_genes-Unnamed_366
Genes (7): TMEM160, RSRC2, PDK4, RELA, DFFB, CETN1, CRHBP

Column: Table1.xlsx-PCD_genes-Unnamed_367
Genes (7): CFTR, RELB, SFPQ, FGF13, ITGB8, PTRH2, AP4S1

Column: Table1.xlsx-PCD_genes-Unnamed_368
Genes (7): LDHC, NF2, REM1, SIK1, SMAD4, BLOC1S1, CHMP2A

Column: Table1.xlsx-PCD_genes-Unnamed_369
Genes (7): SNAI2, RHOH, AHCTF1, TCF3, ATF7IP, NELL2, CHMP2B

Column: Table1.xlsx-PCD_genes-Unnamed_370
Genes (7): AOAH, NRK, RIOX1, BIRC2, STK11, CHMP3, ERCC4

Column: Table1.xlsx-PCD_genes-Unnamed_371
Genes (7): TLE1, PSMD12, RNASE1, BIRC3, AP5S1, PPP1R12C, CHMP4C

Column: Table1.xlsx-PCD_genes-Unnamed_372
Genes (7): ARIH2, PRKCA, ROBO3, STK39, TLE5, HPGD, CHMP6

Column: Table1.xlsx-PCD_genes-Unnamed_373
Genes (7): CDK1, USP1, CHMP7, BAG3, ARL4D, TSC2, RORC

Column: Table1.xlsx-PCD_genes-Unnamed_374
Genes (7): FOXC1, RPS20, E2F1, CSNK2A1, CALU, ZNF304, ASMTL

Column: Table1.xlsx-PCD_genes-Unnamed_375
Genes (7): RRAD, CSNK2B, NUP62, FBXO5, PCK2, ATPAF2, AATF

Column: Table1.xlsx-PCD_genes-Unnamed_376
Genes (7): GMNN, RTN2, RAB11B, ABL1, SMARCD3, DYNC1H1, C1orf50

Column: Table1.xlsx-PCD_genes-Unnamed_377
Genes (7): ACAA2, S100A4, APPBP2, C1orf54, DYNC1I1, KIF15, XIAP

Column: Table1.xlsx-PCD_genes-Unnamed_378
Genes (7): KIFC1, OAZ1, ACKR3, C6orf62, DYNC1I2, CTSD, S100A6

Column: Table1.xlsx-PCD_genes-Unnamed_379
Genes (7): DYNC1LI1, CDC27, SAT1, PSG1, ACVR1B, CHST5, LRP8

Column: Table1.xlsx-PCD_genes-Unnamed_380
Genes (7): CIAO1, NEK2, DYNC1LI2, BTG2, PTPRN2, SCN11A, ADORA1

Column: Table1.xlsx-PCD_genes-Unnamed_381
Genes (7): CIDEB, SLC18A2, TOP2A, DYNLL1, CDC25C, SCPEP1, ADORA2A

Column: Table1.xlsx-PCD_genes-Unnamed_382
Genes (7): CLASRP, SDC2, AP1S2, AEN, ADRB2, CNOT9, DYNLL2

Column: Table1.xlsx-PCD_genes-Unnamed_383
Genes (7): AGT, EPAS1, AHSA1, GADD45A, ATOX1, CLCN7, SELENOP

Column: Table1.xlsx-PCD_genes-Unnamed_384
Genes (6): SELP, MDM4, FUNDC1, CD84, BCL2A1, AGTR2

Column: Table1.xlsx-PCD_genes-Unnamed_385
Genes (7): SERPINA1, ANXA6, PML, DHRS7, HBB, CPA2, BHLHE40

Column: Table1.xlsx-PCD_genes-Unnamed_386
Genes (7): PRMT1, SERPINE1, HSF1, DOCK2, AR, DALRD3, BRCC3

Column: Table1.xlsx-PCD_genes-Unnamed_387
Genes (7): HSP90AA1, SERPING1, ELL2, BRIP1, DAO, ARHGEF2, SMC1A

Column: Table1.xlsx-PCD_genes-Unnamed_388
Genes (7): TP73, HSP90AB1, ARL6IP5, DCAF10, GSTA2, SERPINH1, CCND2

Column: Table1.xlsx-PCD_genes-Unnamed_389
Genes (7): SFTPC, DNAJC16, ARMC10, HSPA8, ACVR1, HNMT, CCNG2

Column: Table1.xlsx-PCD_genes-Unnamed_390
Genes (7): SGCE, HPRT1, ARRB2, ACVR1B, CDCA4, DPH5, LAMP2

Column: Table1.xlsx-PCD_genes-Unnamed_391
Genes (6): IL11RA, ARHGEF2, LAMTOR1, SHC1, CDCA7, ASAH2

Column: Table1.xlsx-PCD_genes-Unnamed_392
Genes (7): NCOR1, ASPM, SLA2, LAMTOR2, ATAD5, CDK8, DTWD1

Column: Table1.xlsx-PCD_genes-Unnamed_393
Genes (7): BABAM1, SLC11A1, ATF2, ENPP4, DKK1, NT5C3A, LAMTOR3

Column: Table1.xlsx-PCD_genes-Unnamed_394
Genes (7): SLC25A20, ATF3, BABAM2, EGLN2, LAMTOR4, FAM89B, PDCD10

Column: Table1.xlsx-PCD_genes-Unnamed_395
Genes (7): EP300, GBF1, SLC7A9, PPP1R14A, LAMTOR5, ATF4, BECN1

Column: Table1.xlsx-PCD_genes-Unnamed_396
Genes (7): PRG2, ETS1, GID4, BMI1, SLURP1, ATP2A1, MAP1LC3A

Column: Table1.xlsx-PCD_genes-Unnamed_397
Genes (7): SMPD1, GOSR2, ATP2A3, MAP1LC3C, BRD7, PRKACA, F2RL1

Column: Table1.xlsx-PCD_genes-Unnamed_398
Genes (7): ATP5IF1, SNCA, BTRC, GPR153, PTGFRN, FA2H, MFN1

Column: Table1.xlsx-PCD_genes-Unnamed_399
Genes (7): AVP, FANCA, PXDN, HEMK1, MFN2, CBX3, SOCS3

Column: Table1.xlsx-PCD_genes-Unnamed_400
Genes (6): MLST8, RBM6, SOS1, BAG3, FANCF, CCNG1

Column: Table1.xlsx-PCD_genes-Unnamed_401
Genes (7): MTERF3, SPAG5, HMCES, BAG5, FGFBP1, CDC25B, SEC23A

Column: Table1.xlsx-PCD_genes-Unnamed_402
Genes (6): CDC7, THOC1, MTMR14, BAG6, SPP1, FHOD1

Column: Table1.xlsx-PCD_genes-Unnamed_403
Genes (7): BAK1, TMBIM4, HPS4, SREBF2, MVB12A, CDK11B, GCLM

Column: Table1.xlsx-PCD_genes-Unnamed_404
Genes (7): MVB12B, SRRM2, GINS2, CDK13, BBC3, USP12, HYI

Column: Table1.xlsx-PCD_genes-Unnamed_405
Genes (7): NBR1, GTF2H1, IER3IP1, SRY, CDKN2B, BCAP31, TMEM64

Column: Table1.xlsx-PCD_genes-Unnamed_406
Genes (7): IFT27, CENPK, HBEGF, BCL10, PCNT, BEX3, ST3GAL4

Column: Table1.xlsx-PCD_genes-Unnamed_407
Genes (7): CHMP2B, STOML2, IGLL1, PEX5, DCT, HES1, BCL2A1

Column: Table1.xlsx-PCD_genes-Unnamed_408
Genes (7): CHMP3, STT3A, HSPA4, PGAM5, BCL2L10, IQCK, CYP51A1

Column: Table1.xlsx-PCD_genes-Unnamed_409
Genes (7): HYAL2, PLIN2, IRGQ, CIB1, SOCS5, BCL2L11, SULT1E1

Column: Table1.xlsx-PCD_genes-Unnamed_410
Genes (7): ITGB4, PLIN3, KCNA4, CIP2A, SYK, AGPAT1, BCL2L12

Column: Table1.xlsx-PCD_genes-Unnamed_411
Genes (7): JMJD6, CNKSR1, PRKAB1, TAPBP, KCTD15, BCL2L14, CRK

Column: Table1.xlsx-PCD_genes-Unnamed_412
Genes (7): KIZ, PRKAB2, IL18BP, BCL2L2, CTNND1, KDM2A, TFDP2

Column: Table1.xlsx-PCD_genes-Unnamed_413
Genes (7): PRKAG1, TFRC, DEK, KLHL20, BCL3, PRELP, KIN

Column: Table1.xlsx-PCD_genes-Unnamed_414
Genes (7): SEMA7A, KLHL5, DIAPH3, PRKAG2, BCLAF1, KLF5, TGFB1

Column: Table1.xlsx-PCD_genes-Unnamed_415
Genes (6): E2F2, THBD, MYCBP, PRKAG3, BDKRB2, TCEA2

Column: Table1.xlsx-PCD_genes-Unnamed_416
Genes (7): TMEM158, PDCD4, RHEB, TLE1, BDNF, MED14, E2F6

Column: Table1.xlsx-PCD_genes-Unnamed_417
Genes (7): MFSD11, TOPBP1, ECT2, RNASE1, PIM1, TLR4, BECN1

Column: Table1.xlsx-PCD_genes-Unnamed_418
Genes (7): EREG, TLR5, RPS27A, MTCH1, PIMREG, BEX3, SKAP1

Column: Table1.xlsx-PCD_genes-Unnamed_419
Genes (7): TLR8, PKD1, FANCD2, MTERF4, RPTOR, BIK, BDH2

Column: Table1.xlsx-PCD_genes-Unnamed_420
Genes (7): TNF, SLC38A9, BIRC6, PAPPA, FLNA, MTMR12, POR

Column: Table1.xlsx-PCD_genes-Unnamed_421
Genes (7): SLC31A2, BLOC1S2, SRC, MXD4, RAB27A, FOXO4, TNFSF13B

Column: Table1.xlsx-PCD_genes-Unnamed_422
Genes (7): TNNT1, RAB7A, MYO15B, TOMM20, BMI1, GAS1, RNF168

Column: Table1.xlsx-PCD_genes-Unnamed_423
Genes (7): TOMM22, TPI1, BNIP3, GAS6, RYBP, RFC3, NT5M

Column: Table1.xlsx-PCD_genes-Unnamed_424
Genes (7): TRIB3, NUDT3, RIPK2, TOMM40, GLI1, IL12B, BNIP3L

Column: Table1.xlsx-PCD_genes-Unnamed_425
Genes (7): GORASP1, RPA1, TOMM5, BOK, OBSL1, TRIM21, EFNB3

Column: Table1.xlsx-PCD_genes-Unnamed_426
Genes (7): BRCA1, RSRC2, OR1F1, H2AX, INSL4, TOMM6, TRPV4

Column: Table1.xlsx-PCD_genes-Unnamed_427
Genes (7): LIPC, SFPQ, KDM8, TSPAN33, TOMM7, ORAI2, BRCA2

Column: Table1.xlsx-PCD_genes-Unnamed_428
Genes (7): SLC2A3, TOMM70, OSGIN2, TSPO, NCKAP1, BRSK2, KHDRBS1

Column: Table1.xlsx-PCD_genes-Unnamed_429
Genes (7): SLC7A11, KIF22, PAM16, UBE3A, PHACTR2, BTK, TSC2

Column: Table1.xlsx-PCD_genes-Unnamed_430
Genes (6): LATS1, ROPN1L, PCIF1, TSG101, SLFN12, USF2

Column: Table1.xlsx-PCD_genes-Unnamed_431
Genes (7): PEX1, TUBA1A, LIN9, VCAM1, PPP2R2B, CAAP1, SMAD4

Column: Table1.xlsx-PCD_genes-Unnamed_432
Genes (6): TARDBP, CASP12, PHKA2, TUBA1B, VPS51, DBT

Column: Table1.xlsx-PCD_genes-Unnamed_433
Genes (7): WNT11, PICALM, TUBA1C, CASP5, LONP1, TCF3, POFUT1

Column: Table1.xlsx-PCD_genes-Unnamed_434
Genes (7): LPIN1, TNFRSF11B, CASP8AP2, PLPPR3, TUBA3C, DIS3, WNT5A

Column: Table1.xlsx-PCD_genes-Unnamed_435
Genes (7): CDC37L1, PNPLA4, CCAR2, TUSC2, XCL1, LRP5, TUBA3D

Column: Table1.xlsx-PCD_genes-Unnamed_436
Genes (6): TXNRD2, PTH2R, MAP3K2, TUBA3E, XPO1, CD24

Column: Table1.xlsx-PCD_genes-Unnamed_437
Genes (7): ZEB2, IL27RA, SPRY2, RAB4A, CD27, TUBA4A, MTBP

Column: Table1.xlsx-PCD_genes-Unnamed_438
Genes (7): CD28, MAPK7, GDF3, RANBP17, SP140, MZF1, TUBA4B

Column: Table1.xlsx-PCD_genes-Unnamed_439
Genes (7): CCNL2, CD38, TUBA8, BAG3, RAPGEF2, INTS13, NCAPD2

Column: Table1.xlsx-PCD_genes-Unnamed_440
Genes (7): RUNX3, TUBAL3, CD3E, CEBPB, NEDD9, RBMS1, FEM1B

Column: Table1.xlsx-PCD_genes-Unnamed_441
Genes (7): CD44, RC3H2, DHRS3, NFIB, HEXB, SLC22A3, TUBB1

Column: Table1.xlsx-PCD_genes-Unnamed_442
Genes (7): CD5, NUP98, AMPD3, SOX17, REX1BD, ERO1A, TUBB2A

Column: Table1.xlsx-PCD_genes-Unnamed_443
Genes (7): CSNK1A1, CD70, PAK4, TNFSF8, RMND5B, SMARCD3, TUBB2B

Column: Table1.xlsx-PCD_genes-Unnamed_444
Genes (7): RNASE6, TUBB3, CYB5A, CD74, BAD, UVRAG, PARD3

Column: Table1.xlsx-PCD_genes-Unnamed_445
Genes (7): LPAR3, RPL10L, TUBB4A, BAK1, PPOX, PDPN, CDIP1

Column: Table1.xlsx-PCD_genes-Unnamed_446
Genes (7): PIN1, XIAP, RPL18A, CDKN1A, TUBB4B, RAB43, CHGA

Column: Table1.xlsx-PCD_genes-Unnamed_447
Genes (6): TUBB6, SLC22A5, SST, CDKN2D, SRC, PKD2

Column: Table1.xlsx-PCD_genes-Unnamed_448
Genes (6): EVI2A, CDC25C, CEBPB, TUBB8, PKN2, SSTR2

Column: Table1.xlsx-PCD_genes-Unnamed_449
Genes (7): RPL7A, PRKD2, TUBB8B, GADD45A, CHAC1, RPL7, ATRX

Column: Table1.xlsx-PCD_genes-Unnamed_450
Genes (7): PSMD14, ACVR1, HELZ, RPS28, UBA52, HSF1, CHCHD10

Column: Table1.xlsx-PCD_genes-Unnamed_451
Genes (6): ACVR1B, SCMH1, UBAP1, MEF2C, CIB1, PTPN3

Column: Table1.xlsx-PCD_genes-Unnamed_452
Genes (6): UBB, GGA3, ADAM12, CIDEB, PDCD1LG2, SDHAF1

Column: Table1.xlsx-PCD_genes-Unnamed_453
Genes (7): PPY, SEL1L3, CLU, HLX, RAD51, AKR1C3, UBC

Column: Table1.xlsx-PCD_genes-Unnamed_454
Genes (7): RAD51B, COA8, SFI1, UBE2N, DNALI1, ARHGEF2, STK11

Column: Table1.xlsx-PCD_genes-Unnamed_455
Genes (7): TMED7, SGF29, MOGAT2, BNIP3L, COL2A1, RECQL5, UBE2V1

Column: Table1.xlsx-PCD_genes-Unnamed_456
Genes (7): SH3BGR, MCM2, USP30, CDC7, CREB3, RGS3, POU2AF1

Column: Table1.xlsx-PCD_genes-Unnamed_457
Genes (7): RASSF1, CDH11, CREB3L1, PTPN18, VIM, SH3D19, RNF8

Column: Table1.xlsx-PCD_genes-Unnamed_458
Genes (6): RPS27, CDH2, VPS28, RNASE3, CRIP1, SLC35A3

Column: Table1.xlsx-PCD_genes-Unnamed_459
Genes (7): RIN2, VPS37A, SLC49A3, RRM1, CDK19, CSF2, LRIG1

Column: Table1.xlsx-PCD_genes-Unnamed_460
Genes (7): VPS37B, MCM7, CDKN2B, SENP2, SP3, SMG7, CSNK2A1

Column: Table1.xlsx-PCD_genes-Unnamed_461
Genes (7): SIN3A, CLK1, SSR3, CSNK2A2, VPS37C, NOTCH4, SUPT6H

Column: Table1.xlsx-PCD_genes-Unnamed_462
Genes (7): CLU, VPS37D, TGFA, SVIL, CTH, SYNE3, SKA1

Column: Table1.xlsx-PCD_genes-Unnamed_463
Genes (7): RNH1, TP53I11, CTNNA1, CTNND1, NHERF1, WDR45, TAF12

Column: Table1.xlsx-PCD_genes-Unnamed_464
Genes (7): KLK5, TAF1A, ADAMTS3, WDR45B, SPDYA, CYP24A1, CTNNB1

Column: Table1.xlsx-PCD_genes-Unnamed_465
Genes (7): TPM1, TAF9B, SPHK1, CTSC, WIPI1, DCTN4, CNKSR2

Column: Table1.xlsx-PCD_genes-Unnamed_466
Genes (7): CTSH, PRKACB, DOK1, TBC1D9B, SPRY1, WIPI2, UBB

Column: Table1.xlsx-PCD_genes-Unnamed_467
Genes (7): ATP5ME, CTTN, EFNA4, THAP4, ARID1A, SRD5A1, AKT1S1

Column: Table1.xlsx-PCD_genes-Unnamed_468
Genes (7): DEPTOR, CUL2, LRRFIP2, SRSF3, GSTT1, TMCO6, ERBB4

Column: Table1.xlsx-PCD_genes-Unnamed_469
Genes (7): TMEM120B, SNX8, TIPIN, EREG, HRAS, ARHGAP4, CUL3

Column: Table1.xlsx-PCD_genes-Unnamed_470
Genes (7): MINK1, F11R, PIK3R1, CUL4A, TNKS, BMAL1, TMEM134
